Paper: PMC10714646
Gene lists read by software from the paper's tables and supplementary files (Rummagene). Names were converted to human gene symbols, whatever the organism studied; row order is not kept.

Column: 12916_2023_3177_MOESM1_ESM.xlsx-Table_S2-Unnamed_5
Caption: A total of **1**  Additional file 1: Table S1. Summary of 5hmC-seq and WGS data for each twin pair. Table S2. Primers and probes employed in this study. Table S3. The number of AShM sites identified in MZ twins. Table S4. Detailed information about 534 AShM sites in 53 previous reported known imprinted clusters. Table S5. Information about 807 AShM sites. Table S6. Functional enrichment of GO biological process (BP) annotations among 807 AShM sites annotated genes. Table S7. Information of allele-specific transcript factor (TF) binding affinity of 807 psyAShM sites. Table S8. Detailed information of four AShM sites. Table S9. rs4558409-KO induced DEGs in SK-N-SH cells. Table S10. GO-BP, GO-CC and human disease enrichment results of rs4558409-KO induced DEGs
Genes (5): ITPKB, POU3F2, PLLP, SP3, PLEC

Column: 12916_2023_3177_MOESM1_ESM.xlsx-Table_S4-Unnamed_1; 12916_2023_3177_MOESM1_ESM.xlsx-Table_S4-Unnamed_2
Genes (48): GLIS3, SVOPL, HNF1A, ANO1, ADTRP, DSCAM, L3MBTL1, ESR2, NLRP2, ZC3H12C, OSBPL5, RB1, TP73, DLK1, ERAP2, GNAS, ZFP90, UBE3A, GRB10, ATP10A, RBP5, DGCR6, ZNF597, SGK2, DGCR6L, HECW1, GLI3, FAM50B, BLCAP, TP53, DNMT1, PARD6G, ZFAT, RAC1, DLGAP2, RHOBTB3, ST8SIA1, RASGRF1, PXDC1, NAA60, KCNK9, CMTM1, SLC67A1, NFKB1, DDC, NTM, KCNQ1, PLAGL1

Column: 12916_2023_3177_MOESM1_ESM.xlsx-Table_S5-Unnamed_2
Genes (415): HELZ2, TNIP1, SYCE2, LDLRAP1, NEDD9, ZC3HAV1, CPNE2, MLKL, PHF2, UBXN6, CCDC200, IFFO2, PREX1, SLC66A2, DEF8, ST6GAL1, ELAVL3, LCN15, ZNF787, TTC39C, CCND3, RPTOR, NFKBIA, IPO7, MYMX, NAA60, LHFPL2, GALM, MCM4, FAM107B, MPHOSPH9, ATF5, LRRFIP1, ASAH1, PIP4K2A, GRK5, WBP1L, MCF2L2, FANCA, S100A13, PALM, ANKRD11, OXLD1, NTM, RAI1, WWOX, TRAPPC10, SUSD3, SLC7A10, NDUFB9, LASP1, SMAD3, GSE1, DOCK8, DEAF1, CNTLN, SLX4IP, RASSF3, KIAA0513, UBE2L3, PLEC, FRMD4A, BAIAP2, CAPN15, MERTK, ANXA11, PPM1H, USP48, ZNF652, LARS2, MSRA, MELTF, SRP54, PRKAG2, CCER2, LRRC20, MAP3K7CL, FOXP1, DNAJC5, MRM2, DOCK4, SLC35F2, PUM1, ARHGEF3, FCHSD2, CHMP7, SP2, ADD1, TRAPPC9, SBNO2, KSR1, ANXA4, ADGRV1, SLC9D1, MIDN, TAF5L, MEGF6, SMYD3, FGFR1, CCIN, DUSP22, TMBIM4, SLC39A8, SLC25A25, MAFK, ADIPOR2, GCNT1, RIPK4, POM121, DNAH14, SMC1B, TMEM163, OGFR, TIMP2, NTSR1, ZDHHC19, ARRB1, MED15, RHOG, MAP2K3, RUNX1, RASSF5, CYTH1, FOXK2, DPM2, CRISPLD2, WDFY1, NOXA1, DGKQ, OPN3, BAIAP2L1, STMN3, COL22A1, DOCK10, TDRD9, PDE4B, SV2C, AGO2, USP10, GRAMD4, TLE6, POLR2A, SLC27A1, SHLD1, UBN1, MYO1F, TMEM60, ARHGAP25, RNF130, ELMO1, LOC728743, TIMM23B, SLC7A8, GGT1, RAD51B, ARSG, ADA2, PIP5K1C, PPIF, PCSK5, FAM167A, ITPKB, ZFAND3, P2RX4, S100P, CCDC88C, RPS6KA2, SLC35E2B, ICA1, UNC45A, AKNA, DOK7, CD82, LIG1, MPND, CIC, SMYD4, LSP1, POLR2L, FYN, SNX29, PIK3R5, RMI2, KLF7, LMF1, IQSEC3, SLC38A12, PRKCA, CORO7-PAM16, RCAN1, SH3GLB2, SVIL, TMEM41B, UBP1, CELF2, PICALM, ARFGAP3, TPCN1, ZNF236, ZKSCAN1, CLTCL1, MIIP, IL40, AGPAT4, CLEC16A, FGF22, WDR45B, LRP5, NUP210, GLG1, PFKL, HK2, ILF3, GSDMD, HPCAL1, L3MBTL4, TMEM51, STAP2, IMMT, CYBC1, BCL7A, ABCA4, LDLRAD4, TBCB, LILRB3, SFXN5, ARL8A, CARD11, TRIB1, FBRSL1, CDH15, PDLIM7, PRKCB, AXIN1, KDM2B, PER2, KCNAB2, LYPD6B, SCP2, MVB12B, EPS15L1, MYOM2, ZFPM1, SCUBE2, NCLN, PSTPIP1, RREB1, TBC1D1, SERPINE2, AMD1, SLC22A15, ARHGAP17, GATB, OSBPL6, NT5C, PHF21A, INPP5D, MOV10L1, LRRC27, NINJ2, WIPF1, TMEM140, CACTIN, RAB37, PCSK6, CITED4, SLC26A8, CCDC137, MAU2, SAG, RIN3, FAM53B, MICU2, SERINC5, ESYT2, PLLP, TMC6, SEL1L2, SMAD7, LRRC61, CATIP, DOCK1, RAMP1, HECW2, BSG, DCUN1D2, KIF21B, PTPRN2, RAP1B, DAGLB, SPMIP3, RBL1, RAP1GAP2, SEMA4D, KDM4B, RCSD1, NELFB, MSI2, SH2D6, PLAC8, SQOR, ARHGAP24, IQSEC1, SRGN, ZDHHC14, ZNF37A, CNN2, AIRIM, MYB, ADAMTSL4, HDAC4, ALPK3, LPGAT1, ANKRD33B, TNFRSF8, GPATCH1, TBC1D2, MAPKAPK3, AFF3, VOPP1, BAZ1A, SLC12A5, SPP2, NCOA2, DNM2, CBL, RGCC, CDH23, ITM2C, RUNX3, H6PD, ANKRD44, GDF15, POLR1A, COL23A1, SPOCK2, WDR82, ACAP3, YWHAE, RGS12, ADGRE5, AKAP13, TANGO2, GLI4, ZMIZ1, TNNT3, TMEM11, NCK2, NADK, DENND3, SDHB, BCR, GAS7, MAD1L1, NBPF1, WWP2, THEM6, RAD23B, DIP2C, FNDC3B, SH3BP2, CMIP, EIF4G3, ACTN4, INPP4A, FOXK1, NDRG3, PLXNB2, MBD2, MFSD2A, CEACAM4, MORF4L1, CHST11, DOP1B, BTD, ACSL1, SLC37A1, ITPR1, GALNS, COTL1, DNMT3A, HNRNPUL1, DNAAF5, STXBP2, OSTF1, AP1M1, LAPTM5, MFNG, CANX, ALPK1, ITSN1, ABCB11, LITAF, MUC6, TPI1, NHEJ1, BHLHA15, NCOR2, TC2N, IL6R, EVL, SBK1, AOAH, FAM193A, SPPL3, ARHGAP30, INPP5A, DIP2B, EIF2AK1, AMPD3, GMEB2, POLR2E, HGS, PGD, PCNX1

Column: 12916_2023_3177_MOESM1_ESM.xlsx-Table_S7-Table_S7_Information_of_allele-specific_transcript_factor_TF_binding_affinity_of_807_psyAShM_sites
Genes (158): CEBPE, ZBTB7B, SPI1, E2F2, RUNX2, TCF4, NR4A2, TF, NFIA, RXRG, TP53, GLIS3, HIC2, SP8, RUNX3, MLXIPL, PAX6, NR2C2, TP63, ZNF143, FOXC2, RREB1, HEY2, TFAP2A, MEIS3, FOXC1, SOX4, CTCF, ELF3, MGA, BHLHE40, MSX1, MAFG, TFAP2B, MLX, ESR1, CEBPB, PKNOX2, MAX, IRF7, IRF2, EGR4, MAFF, NR2E1, HNF4A, RXRA, CEBPG, SP1, FOXO4, CEBPD, ZNF524, TFEB, POU3F2, EGR2, TBX1, FOXO6, TBX15, SP4, FOXO3, MESP1, ELK1, KLF16, PAX9, SOX21, SOX15, SP3, RARA, GLIS2, FOXJ2, MEOX2, SPIC, ESRRA, FOXJ3, FOXO1, CLOCK, ESRRG, RFX2, TCF3, NR2F1, SOX14, KLF14, ETV6, TBX4, TEAD3, MNT, YY2, RORA, TEAD4, HOXD12, ZBTB18, EGR3, SPIB, TFAP4, HES5, MEIS2, MAFK, FOXG1, NFIX, NFIB, TEAD1, POU2F1, USF1, SCRT2, TBR1, ZNF713, POU3F1, NR2F6, PRDM1, SOX10, SOX9, FOXB1, FOXI1, PPARG, GMEB2, CREB3L1, RARG, RFX5, NHLH1, ELF5, ZBTB49, KLF13, BCL6B, NFATC1, ZSCAN4, EGR1, TBX2, SOX18, PAX1, RXRB, TFE3, ZNF740, TBX5, RFX3, ETS1, ZIC3, ID4, TP73, IRF3, CREB3, HEY1, POU3F3, XBP1, THRB, RFX4, FOXL1, TFEC, TBX20, SOX8, POU3F4, PROP1, TBX21, PAX2, SNAI2, CPEB1, NRF1, BHLHE41, SPDEF, TFAP2C

Column: 12916_2023_3177_MOESM1_ESM.xlsx-Table_S9-Unnamed_1
Genes (109): LEF1, ITGA11, CNTD1, CORO2B, PTGER2, ADGRL3, PCTP, ADCY8, COL6A3, ACSS1, CD33, DNAJC25-GNG10, ZNF469, SLC6A2, ENPP2, SPOCK1, CYP4F11, PLAG1, RIPK4, CNTNAP5, BCL11A, TSLP, PTPRR, EYA1, RAG2, POC1B-GALNT4, GP1BB, RSPH9, LKAAEAR1, SHISA3, NTRK2, MAGEC3, SLC5A2, COL4A4, ICOSLG, GAD1, PLA2G4B, ADGRG1, FGFR2, PLEKHG2, SPC24, LMO4, TRIM47, TNNT2, RGS8, ARPC4-TTLL3, MLIP, IPO4, VSNL1, OR10AC1, LMO3, TMEM200C, ID4, NR3C2, BCL2L2-PABPN1, NECAB2, CCDC177, TNFSF18, SCNN1G, FUT9, RAI2, ZMAT4, COL5A2, ARHGAP36, XAGE1B, PROKR2, LRRTM1, SPC25, CNR1, ABCD2, WNT10A, CSMD2, CHRM3, SULT1B1, FGL1, C3orf70, ERICH3, CXCL6, PPP2R2C, NTNG1, SLC13A4, BRINP2, ATAT1, RBP7, RIOX1, SUSD5, SPAG6, PKHD1, ERBB4, NELL2, ZACN, MAOA, DRAXIN, GRIK3, CBLN4, ADAMTS19, NXPH1, AJAP1, FST, NTN4, S1PR5, CNTNAP3, EPHA1, OSBPL10, CHL1, CACNA1D, LTB4R2, GFRA2, TRAF3IP3
